Paper: PMC5518872
Gene lists read by software from the paper's tables and supplementary files (Rummagene). Names were converted to human gene symbols, whatever the organism studied; row order is not kept.

Column: cr201745x9.xlsx-Sheet1-Table_S1
Caption: Click here for additional data file
Genes (565): PRICKLE4, RNF208, CUL4B, UBA3, RNF214, NLRC5, FBXW12, MARCHF2, FSD1L, UBA5, FBXO44, TRIM67, MIB2, UBE2G1, ASB1, SH3RF1, RNF32, FBXW2, ASB5, TRIM47, ASB6, UBE2T, RSPRY1, TRIM8, MEX3A, ASB10, TRIM64B, UBE2D2, TRIM42, ARIH2, UHRF1, HR, UBA1, SMURF2, CAND2, HLTF, TRIM15, FBXW7, FBXO48, NEURL1, ASB18, MARCHF4, ASB16, TTC3, UBE2M, DTX4, HECW2, BFAR, STUB1, MARCHF11, RNF216, ASB4, RLIM, OTUD7B, RNF207, FBXO16, MTF2, RNF186, ISL1, HERC5, FBXW11, FBXO30, RNF14, SPSB1, FBXL5, RNF215, CXXC1, PHF20, FBXW10, MAP3K1, TRIM59, DCUN1D2, ARIH1, TRIM58, PRICKLE2, TRIM73, TRIM48, RNF113A, CBLB, PHF23, TRIM64, FBXL15, RAB40B, TNFAIP3, TRIM2, KDM1B, PHF13, TRIM37, UBR3, TRIM3, FBXL4, RNF8, TRIM45, RNF151, RC3H2, FBXO3, KRTAP5-9, CBLL2, RNF175, OBI1, ASB3, MARCHF10, BRPF1, RNF40, ZNRF1, PJA1, FBXO5, TRIM54, SOCS7, ZFAND6, PRPF19, UBE2Z, CISH, RFWD3, RNF39, PRICKLE3, DTX1, PHF10, RNF11, CDC34, RNF130, ANAPC11, PHF6, RAB40AL, LRSAM1, HACE1, PCGF6, LNX2, CCNF, ASB15, HECW1, UBE2W, CNOT4, MARCHF3, RNF220, RNF112, MARCHF9, BIRC7, UBE2QL1, VPS8, BTRC, DPF1, RFPL4B, PATZ1, TRIM22, FBXO22, TRAF5, TRIM25, RNF217, ZNRF2, PDZRN3, CGRRF1, UBE2E1, UHRF2, RNF13, RNF157, SOCS1, PHF1, RNF121, SOCS3, RNF123, TRIM43, RAB40C, TRIM26, TRIM55, RC3H1, RNF148, FBXW4, FBXL17, MLLT10, FBH1, TRIM68, TRIM62, MEFV, FBXO33, PAAF1, RNF152, TRIM29, RNF7, UBA7, VPS11, TRIM51G, MID1, TOPORS, SOCS2, FBXO7, RNF183, RAG1, RNF122, WDR59, VPS18, PML, PHF21A, SCEL, FBXO9, FBXO34, PJA2, RNF17, CUL7, LONRF3, AIRE, RBCK1, TRIM40, RNF145, AMFR, UBE2L6, TRIML1, FBXO8, RNF222, TRIM71, ITCH, HECTD4, G2E3, FBXO46, UBE2F, FBXO2, TRIM28, HERC1, FBXL6, FBXO36, HECTD1, RNF168, CAND1, UBE2V2, PRICKLE1, SPSB3, DPF2, FBXL7, FBXL12, RAB40A, UBE2C, DZIP3, IRF2BP1, SPSB4, TRIM63, MEX3D, TRIM33, SKP2, RNF141, BIRC2, RNF41, KDM2B, RNF138, LTN1, INTS12, HUWE1, ASB2, RNF213, PHF8, WSB2, RNF43, RNF2, KDM2A, ZNF185, FBXL14, BRAP, ZNF592, UBE2R2, HERC4, TRIM31, PPIL2, RNF185, NHLRC1, VPS41, FBXO28, MSL2, TRIM43B, SOCS6, DTX3L, UBE2H, BAZ2B, CUL3, NEDD4L, RNF115, FBXO21, BAHD1, FBXO10, PRKN, RNF31, BRPF3, MARCHF6, TRIM5, TRIM77, RUFY1, RNF150, MGRN1, UBE2E2, FBXO43, FBXO40, UBE2L3, TRIM24, FBXO39, TRAF6, TRIM60, MARCHF5, RNF144A, TRIM14, CHD4, BRCA1, UBE2D4, BARD1, FBXO42, RNF24, RNF149, RNF44, RNF38, CACUL1, RNF169, BAZ1B, BIRC6, UBE2N, TRIM49B, LONRF2, ARK2C, PCGF3, FBXO31, LMTK3, TRIM74, SHPRH, NSD1, MIB1, AKTIP, DTX2, RNF139, UEVLD, UBE2I, DPF3, TRIM32, TRIM39, RNF34, PDZRN4, DCUN1D1, RNFT2, ASB13, CUL2, RNF135, UBE2D1, UNK, COP1, UBOX5, MLLT6, RFPL2, FBXO11, FBXL3, UBE3B, RNF125, TRIM10, FBXL18, WDSUB1, RNF20, TRIM75, TRIM52, RNF126, MARCHF1, FBXO47, DTX3, TRIM46, KDM5D, ASB9, RFFL, NSD2, XIAP, UBR1, RFPL4AL1, PHF7, RAPSN, LNX1, TRIM21, RNF114, ASB11, RNFT1, SPSB2, SIAH2, RNF5, SYTL3, JADE2, UBE2NL, TRIM38, SOCS5, LPXN, RNF6, DCUN1D3, LMO7, THNSL2, HERC2, UBE3A, RNF19A, RNF133, UBE2S, RNF144B, UBE2V1, UBE2Q1, UBE2J1, TRIM35, MDM2, PHF21B, FBXO6, HECTD2, CBLL1, JADE3, PDC, UBE2G2, UBE2B, CBLC, ANKIB1, PHF2, DCUN1D4, FBXO38, WSB1, TRIM51, FBXL20, SYTL4, TRIM11, RNF26, RAD18, LGR6, BIRC3, RFPL3, TRIM4, CHD5, ZNRF4, FBXW9, OIT3, HERC3, TRAF4, RCHY1, RNF10, NOAZFP, FBXO27, MYLIP, FBXL19, RFPL1, PEX10, RING1, ASB12, TRIM65, UBE2Q2, TRIM6, CUL5, RNF182, SYVN1, ASB8, FBXO41, MYCBP2, PHF14, RNF103, RNF25, UBA6, RSF1, ZSWIM2, MEX3B, UBE2K, FBXL13, NEDD4, CBL, NCCRP1, RNF181, PHF5A, AREL1, SMURF1, CHFR, TRIM49, MKRN2, FBXO45, TRAF3, TRIM56, FBXO32, SH3RF3, BMI1, TRIM50, TRIP12, FBXO17, MKRN1, MNAT1, UBR5, TRIM17, RNF170, UBE4A, CUL1, RNF4, PHF12, UBE2U, TNFRSF25, MDM4, KDM5B, MEX3C, RNF180, PCGF2, FBXO24, TRAF7, PCGF1, HERC6, CALCOCO2, MKRN3, TRIM72, HRC, TRIM69, PHF20L1, TRIM61, PHF19, ASB17, PEX2, MARCHF7, RBX1, ZNRF3, FBXL16, UBE2A, UBE2D3, UBE3C, RNF19B, EEA1, RNF111, LONRF1, UBE2J2, DCUN1D5, FBXW5, UBE2O, FBXO15, MUL1, WWP1, WDR24, TRIM13, KDM5C, UBE4B, ZMYND11, NEURL2, TRIM64C, FBXW8, FBXL2, PHRF1, SH3RF2, FBXL8, JADE1, TRIM23, CUL4A, KMT2C, UBR2, TRIL, MID2, RNF146, SOCS4, FBXO4, CCL20, KDM7A, PHF3, NSD3, ZFAND5, FBXO25, RBBP6, RNF167, TSG101, RNF113B, TULP4, FBXL22, PCGF5, ASB14, PHF11, ZNF547, RNF166, ASB7, TRIM6-TRIM34, RNF128, TRIM41, HECTD3, UBE2E3
